Paper: PMC7645996
Source: Rummagene, which extracts columns of genes from supplementary tables. Genes are given as human symbols even where the study used another organism, and not in the table's order.

Column: ijbsv16p3149s2.xls-Marker_gene_list_of_16_clusters-Supplementary_Table_1_Marker_genes_list_of_16_clusters
Caption: Supplementary table 1  Click here for additional data file
Genes (2247): A1BG A2M AAK1 ABCC3 ABCC9 ABCD4 ABHD11 ABI3 ABI3BP ACAP1 ACO1 ACOT7 ACSM3 ACTA2 ACTB ACTG1 ACTN1 ACTN4 ACTR2 ACVRL1 ACYP1 ADAM12 ADAM15 ADAM17 ADAMTS1 ADAMTS12 ADAMTS9 ADAP2 ADAR ADCY4 ADD1 ADGRA2 ADGRE5 ADGRF5 ADGRL4 ADH5 ADI1 ADIRF ADM AEBP1 AFAP1 AFF4 AFMID AGR2 AGT AGTRAP AHNAK AHNAK2 AHSP AIF1 AIP AKAP12 AKAP13 AKR1A1 AKR1B1 AKR1C3 ALDH1A1 ALDH2 ALDH3A2 ALDOA ALOX5AP AMFR ANAPC16 ANG ANGPT2 ANGPTL4 ANKH ANKLE2 ANKRD10 ANKRD12 ANKRD36C ANKRD37 ANO1 ANP32B ANP32E ANTXR1 ANXA1 ANXA11 ANXA2 ANXA3 ANXA4 ANXA5 ANXA6 AOPEP AP1S2 AP2M1 AP2S1 AP3S1 APBB1IP APLNR APLP2 APOBEC3C APOBEC3G APOC1 APOD APOE APOL1 APP AQP1 ARCN1 ARF4 ARF6 ARGLU1 ARHGAP1 ARHGAP15 ARHGAP18 ARHGAP29 ARHGDIB ARHGEF12 ARHGEF15 ARHGEF2 ARHGEF28 ARID5A ARID5B ARL2 ARL3 ARL4A ARL4C ARL4D ARL5B ARL6IP1 ARL6IP5 ARLN ARMCX3 ARPC1B ARPC2 ARPC3 ARPC4 ARPC5 ARPC5L ARPP19 ARRB2 ARRDC3 ASAH1 ASAP2 ASPN ATF3 ATF4 ATF5 ATG12 ATG3 ATP1A1 ATP1B1 ATP1B3 ATP5F1A ATP5F1B ATP5F1C ATP5F1D ATP5F1E ATP5IF1 ATP5MC1 ATP5MC2 ATP5MC3 ATP5ME ATP5MF ATP5MG ATP5MK ATP5PD ATP6AP1 ATP6V0B ATP6V0D1 ATP6V0E1 ATP6V1B2 ATP6V1F ATP6V1G1 ATRAID ATRX ATXN1 AURKA AXL B2M B4GALT1 BAG1 BAG3 BANF1 BAX BBLN BCAM BCAP29 BCAR1 BCAS2 BCL10 BCL2A1 BCLAF1 BDH2 BEX2 BEX3 BEX4 BGN BHLHE40 BHLHE41 BICC1 BICD1 BIN2 BIRC3 BIRC5 BLOC1S1 BLVRB BMERB1 BMPR2 BNIP3 BNIP3L BRD2 BRI3 BRK1 BSG BST2 BTF3 BTG1 BTG2 BTG3 BUB3 C11orf58 C11orf96 C12orf57 C12orf75 C19orf33 C19orf53 C1QA C1QB C1QBP C1QC C1QTNF1 C1QTNF3 C1R C1S C1orf122 C1orf162 C1orf21 C1orf54 C1orf56 C3 C7 C9orf78 CA1 CA9 CALCOCO2 CALCRL CALD1 CALHM6 CALM1 CALM2 CALR CALU CAMK2N1 CAMTA1 CAND1 CANX CAP1 CAPG CAPNS1 CAPZA1 CAPZB CARD16 CARD19 CARMIL1 CASP1 CASP4 CAV1 CAV2 CAVIN1 CAVIN2 CAVIN3 CBX3 CBX5 CBX6 CCDC102B CCDC107 CCDC12 CCDC186 CCDC74A CCDC80 CCDC85B CCL2 CCL26 CCL3 CCL3L3 CCL4 CCL4L2 CCL5 CCN1 CCN2 CCN5 CCNB1 CCNB2 CCND2 CCNH CCNI CCNL1 CCNL2 CCPG1 CCSER2 CCT2 CCT3 CCT5 CD14 CD151 CD2 CD24 CD247 CD248 CD27 CD300A CD34 CD37 CD3D CD3E CD3G CD44 CD48 CD52 CD53 CD55 CD59 CD63 CD68 CD69 CD7 CD74 CD81 CD83 CD86 CD8A CD8B CD9 CD93 CD96 CD99 CDC37 CDC42 CDC42BPA CDC42EP1 CDC42EP3 CDC42SE1 CDC42SE2 CDC50A CDH11 CDH13 CDH16 CDH5 CDH6 CDK1 CDK12 CDK2AP2 CDK4 CDKN1A CDKN3 CEBPB CEBPD CELF2 CENPF CENPN CEP70 CERCAM CERS2 CFB CFD CFH CFI CFL1 CFL2 CFLAR CGGBP1 CHCHD10 CHCHD2 CHD1 CHGB CHIC2 CHMP2B CHMP5 CHORDC1 CHP1 CHPF CHST12 CHST9 CIB1 CIRBP CISD1 CIT CITED2 CITED4 CKAP4 CKB CKLF CKS1B CKS2 CLDN10 CLDN2 CLDN3 CLDN4 CLDN5 CLDN7 CLEC11A CLEC14A CLEC2B CLEC2D CLIC1 CLIC3 CLIC4 CLK1 CLSTN1 CLTB CLU CMC1 CMTM6 CNIH4 CNN1 CNN2 CNN3 CNPY3 COBLL1 COL10A1 COL12A1 COL14A1 COL15A1 COL16A1 COL18A1 COL1A1 COL1A2 COL3A1 COL4A1 COL4A2 COL5A1 COL5A2 COL6A1 COL6A2 COL6A3 COL8A1 COMMD6 COPE COPS9 COPZ1 CORO1A COTL1 COX17 COX4I2 COX5A COX6A1 COX6C COX7A1 COX7A2 COX8A COXFA4 COXFA4L2 COXFA4L3 CP CPE CPM CPVL CREB5 CREM CRIP1 CRIP2 CRISPLD2 CRYAB CSDE1 CSF1R CSGALNACT2 CSKMT CSRNP1 CSRP1 CSRP2 CST2 CST3 CST6 CST7 CSTA CSTB CTHRC1 CTNNA1 CTNNAL1 CTNNB1 CTSA CTSB CTSC CTSD CTSF CTSH CTSK CTSL CTSS CTSW CTSZ CTTN CWC15 CWF19L2 CXCL1 CXCL12 CXCL14 CXCL16 CXCL2 CXCL3 CXCL5 CXCL6 CXCL8 CXCR4 CYB5A CYB5R3 CYBA CYBB CYBRD1 CYC1 CYCS CYGB CYLD CYP1B1 CYRIB CYSLTR2 CYSTM1 CYTIP CYTL1 CYYR1 CZIB DAAM1 DBI DBNL DCBLD2 DCDC2 DCN DCTN3 DDIT3 DDIT4 DDR1 DDR2 DDX17 DDX24 DDX39B DDX3X DDX5 DECR1 DEFB1 DEK DENND2B DEPP1 DERL3 DHRS3 DHX36 DIO2 DIPK2B DKK3 DLC1 DMAC1 DMKN DNAJA1 DNAJB1 DNAJB4 DNAJB6 DNAJB9 DNAJC12 DNAJC3 DNAJC7 DNAJC8 DNASE2 DNM2 DOCK6 DOCK9 DOK2 DPP7 DPYSL3 DRAM2 DRAP1 DST DSTN DTD1 DTWD1 DTYMK DUSP1 DUSP2 DUSP23 DUSP4 DUSP6 DUT DYNLL1 DYNLRB1 DYNLT3 EBF1 ECE1 ECHDC2 ECM1 ECM2 EDF1 EDN1 EDNRA EEA1 EEF1A1 EEF1B2 EEF1D EEF1E1 EEF2 EFEMP1 EFEMP2 EFHD1 EFNA1 EFNA5 EFNB2 EGFL7 EGLN3 EGR1 EHD2 EHD4 EHF EI24 EID1 EIF1 EIF1B EIF2S2 EIF2S3 EIF3E EIF3I EIF3M EIF4A1 EIF4A2 EIF4B EIF4E EIF4E2 EIF4G2 EIF5 EIF5A EIF6 ELF1 ELF3 ELK3 ELOB EMC10 EMC4 EMC7 EMCN EMILIN1 EMP1 EMP2 EMP3 EMX2 ENC1 ENG ENO1 ENO2 ENPP1 EPAS1 EPB41L2 EPC1 EPCAM EPHA3 EPHA7 EPS8 EPS8L2 ERGIC3 ERH ERLEC1 ERLN ERP29 ERP44 ERRFI1 ESAM ESD ETFB ETS1 ETS2 EVA1A EVA1B EVI2B EVL EXOC7 EZR F2R FAAP20 FABP5 FAM114A1 FAM133B FAM162B FAM167B FAM53C FAP FAU FBLIM1 FBLN1 FBLN2 FBN1 FBXO32 FCER1G FCGR1A FCGR2A FCGR2B FCGR3A FCGRT FCN1 FDPS FERMT2 FGF7 FGFBP2 FGFR1 FGL2 FHL1 FHL2 FHL3 FIBP FILIP1 FILIP1L FKBP11 FKBP1A FKBP2 FKBP3 FKBP4 FKBP5 FLNA FLRT3 FLT1 FMOD FN1 FNBP1 FNBP1L FNIP1 FOLR1 FOS FOSB FOSL1 FOSL2 FOXP1 FOXS1 FPR1 FRZB FSCN1 FSTL1 FTH1 FTL FUNDC2 FUS FXYD2 FXYD5 FYB1 G0S2 G3BP2 GABARAP GABARAPL2 GABPB1 GABRP GADD45A GADD45B GADD45GIP1 GAL GALNT3 GAPDH GARRE1 GAS6 GASK1B GBP1 GBP2 GBP4 GCC2 GCSH GDF15 GEM GFPT2 GGH GGT5 GIMAP4 GIMAP7 GJA1 GJA4 GJC1 GLIPR1 GLIPR2 GLRX GLS GLUL GMDS GMFG GNAI2 GNAI3 GNAS GNB1 GNG11 GNG5 GNLY GNPTAB GOLGA2 GOLGA7 GOLIM4 GOLM1 GOLT1B GOT1 GPBP1 GPNMB GPR183 GPRC5A GPSM3 GPX1 GPX3 GPX4 GPX8 GRAMD1A GRB2 GREM1 GRN GSN GSTA1 GSTA2 GSTM3 GSTO1 GSTP1 GTF3A GTF3C6 GUCY1A1 GUCY1B1 GUK1 GYPC GZMA GZMB GZMH GZMK GZMM H1-10 H1-2 H2AC20 H2AJ H2AX H2AZ1 H2AZ2 H3-3B H4C3 HADHA HAMP HAPLN3 HAVCR2 HBA1 HBA2 HBB HBD HBM HCFC1R1 HCK HCLS1 HCST HDAC1 HDAC7 HEG1 HERPUD1 HES1 HES4 HEXIM1 HEYL HGD HGSNAT HIC1 HIGD1A HIGD1B HIKESHI HILPDA HIP1 HLA-A HLA-B HLA-C HLA-DMA HLA-DMB HLA-DPA1 HLA-DPB1 HLA-DQA1 HLA-DQB1 HLA-DRA HLA-DRB1 HLA-DRB5 HLA-E HLA-F HMGA1 HMGB1 HMGB2 HMGB3 HMGN1 HMGN2 HMGN3 HMOX1 HNRNPA1 HNRNPA2B1 HNRNPA3 HNRNPD HNRNPH1 HNRNPK HNRNPM HNRNPR HNRNPU HOOK2 HOPX HOXA10 HOXA7 HOXB2 HOXB4 HOXB6 HOXB7 HOXB8 HOXB9 HOXC9 HOXD1 HP1BP3 HPN HSBP1 HSD17B11 HSD17B12 HSP90AA1 HSP90AB1 HSP90B1 HSPA1A HSPA1B HSPA2 HSPA5 HSPA6 HSPA8 HSPB1 HSPB2 HSPE1 HSPG2 HSPH1 HTRA1 HYAL2 IAH1 IBSP ICAM1 ICAM2 ICAM3 ID1 ID2 ID3 ID4 IDS IER2 IER3 IER5L IFI16 IFI27 IFI27L2 IFI30 IFI6 IFIT2 IFITM1 IFITM2 IFITM3 IFNGR1 IFNGR2 IFRD1 IFT20 IFT57 IGFBP2 IGFBP3 IGFBP4 IGFBP5 IGFBP6 IGFBP7 IGSF6 IL1B IL2RB IL2RG IL32 IL3RA IL4I1 IL7R ILF2 ILK IMMT INAFM1 INHBA INPP4B INSIG1 INSR INTS6 IP6K2 IQGAP1 IRF1 IRF8 ISG15 ISG20 ISLR ISYNA1 ITGA1 ITGA3 ITGA5 ITGA6 ITGAV ITGB1 ITGB1BP1 ITGB2 ITGB5 ITGB6 ITGBL1 ITM2A ITM2B ITM2C ITPRIPL2 IVNS1ABP JAG1 JAK1 JAML JCAD JCHAIN JPT1 JUN JUNB JUND JUP KCNE4 KCNJ8 KCTD12 KDELR2 KDM6B KIAA0040 KIAA0232 KIAA1755 KIF12 KIF5B KIF9 KLF10 KLF2 KLF4 KLF5 KLF6 KLHL23 KLK11 KLRB1 KLRD1 KMT2E KPNA2 KRT10 KRT17 KRT18 KRT19 KRT7 KRT8 KRTCAP3 KTN1 LACTB LAG3 LAIR1 LAMA4 LAMB1 LAMB2 LAMB3 LAMC1 LAMC2 LAMTOR1 LAMTOR4 LAP3 LAPTM4A LAPTM4B LAPTM5 LAT LAYN LBH LBR LCK LCN2 LCP1 LDAF1 LDB2 LDHA LDHB LDLRAD4 LENG1 LEPROT LEPROTL1 LGALS1 LGALS2 LGALS3 LGALS3BP LGALS9 LGMN LHFPL6 LILRB4 LIMA1 LIMCH1 LIMD2 LIMS1 LIPA LITAF LMAN2 LMCD1 LMNA LMO4 LMOD1 LOX LOXL1 LOXL2 LPAR6 LPP LRP1 LRPAP1 LRRC32 LRRC75A LRRFIP1 LRRFIP2 LSM3 LSM4 LSM5 LSM6 LSM7 LSM8 LSP1 LST1 LTB LTBP1 LTBP2 LTBP3 LTBP4 LTF LUC7L3 LUM LUZP1 LXN LY86 LY96 LYN LYPD1 LYRM4 LYST LYZ MACC1 MACF1 MACROD2 MACROH2A1 MAFB MAFF MAGED2 MAGEH1 MAGI1 MAGOH MAL MALL MANF MAP1B MAP1LC3A MAP2K1 MAP3K13 MAP3K7CL MAP3K8 MAP4 MAP4K4 MAP4K5 MAP7D1 MARCKS MARCKSL1 MBNL1 MBP MCAM MCL1 MCUB MDH1 MDH2 MDK MEAF6 MED4 MEF2A MEF2C MEIS2 MESP1 MEST MET METAP2 METTL9 MFAP4 MFGE8 MFSD1 MGAT1 MGAT4A MGLL MGP MGST1 MGST2 MGST3 MICAL2 MICOS10 MIDN MIER1 MIF MKI67 MLF1 MMP11 MMP14 MMP2 MMP23B MMP24OS MMP7 MMRN2 MNDA MOB1A MORF4L1 MORN2 MOSPD1 MPC2 MPDZ MPG MPRIP MPZL2 MRC2 MRFAP1 MRPL17 MRPL19 MRPL20 MRPL24 MRPL3 MRPL32 MRPL41 MRPL51 MRPL52 MRPS15 MRPS16 MRPS18B MRPS34 MRPS6 MS4A4A MS4A6A MS4A7 MSC MSN MSR1 MSRB3 MT-ATP6 MT-CO1 MT-CO2 MT-CO3 MT-CYB MT-ND1 MT-ND4 MT-ND4L MT-ND5 MT-ND6 MT1E MT1F MT1X MT2A MTHFD2 MTUS1 MUC1 MUC12 MXRA8 MYADM MYC MYDGF MYH11 MYH9 MYL12A MYL12B MYL6 MYL9 MYLIP MYLK MYO1B MYO1D MYO1F MYO6 MYO9A MZB1 MZT2B N4BP2L2 NAA20 NABP1 NACA NAGK NAMPT NANS NAP1L1 NAP1L4 NAPSA NASP NAV1 NBDY NBEAL1 NBL1 NCEH1 NCF1 NCOA7 NCOR2 NDN NDRG1 NDRG2 NDUFA11 NDUFA12 NDUFA13 NDUFA6 NDUFA8 NDUFA9 NDUFAF2 NDUFAF3 NDUFB1 NDUFB10 NDUFB11 NDUFB2 NDUFB6 NDUFB9 NDUFC1 NDUFC2 NDUFS2 NDUFS5 NDUFS6 NDUFS8 NDUFV2 NDUFV3 NECTIN2 NEDD8 NEDD9 NEFL NES NEU1 NEXN NFE2L2 NFIA NFIB NFIC NFKB2 NFKBIA NFKBIZ NGDN NHERF2 NIBAN2 NICOL1 NID1 NINJ1 NKAIN4 NKG7 NKTR NMB NMD3 NME1 NME3 NME4 NNMT NOP10 NOP53 NOP58 NOPCHAP1 NOTCH3 NOTCH4 NOX4 NPC2 NPDC1 NPM1 NR2F1 NR2F2 NR4A1 NR4A2 NRDC NRP1 NRP2 NSD3 NSRP1 NT5DC2 NTM NTMT1 NUCB2 NUCKS1 NUCLEOLIN NUDT4 NUFIP2 NUPR1 NUPR2 NUSAP1 OAZ1 OAZ2 OBSL1 OCIAD2 ODF2L OFD1 OGA OLA1 OLFML2B OLR1 OMD OPTN OR51E1 OSBPL8 OST4 OSTC OSTF1 OXNAD1 OXR1 P2RY14 P4HA1 P4HB PA2G4 PABPC1 PABPC4 PAH PALLD PALMD PAPOLA PAQR7 PARK7 PARVA PATJ PAX8 PAXX PBX1 PCBD1 PCDH12 PCDH17 PCDH7 PCF11 PCLAF PCNA PCNP PCOLCE PCSK1N PDCD4 PDGFA PDGFC PDGFRA PDGFRB PDIA3 PDIA6 PDLIM1 PDLIM2 PDLIM3 PDLIM4 PDLIM5 PDLIM7 PDZK1 PDZK1IP1 PEA15 PECAM1 PELO PERP PFDN4 PFKFB3 PFN1 PGAM1 PGF PGK1 PGLS PHACTR1 PHACTR2 PHB1 PHKG1 PHLDA1 PHLDA2 PHLDA3 PHLDB1 PHPT1 PICALM PIGR PIK3IP1 PIK3R1 PIM1 PIM3 PJA2 PKDCC PKIG PKM PLAAT3 PLAAT4 PLAC8 PLAC9 PLAT PLAUR PLD3 PLEC PLEK PLEKHA4 PLEKHA5 PLEKHO1 PLIN2 PLK2 PLK3 PLN PLOD1 PLOD2 PLPP1 PLPP2 PLPP3 PLS3 PLSCR1 PLTP PLVAP PLXDC1 PLXDC2 PLXNB2 PLXND1 PMAIP1 PMEPA1 PMP22 PNISR PNKD PNN PNP PNPLA2 PNRC1 PNRC2 PODN PODXL POLD2 POLE4 POLR2H POLR2L POMP PON2 POSTN PPA1 PPDPF PPIA PPIB PPIC PPIF PPP1CA PPP1CB PPP1R10 PPP1R12A PPP1R12B PPP1R13L PPP1R14A PPP1R15A PPP1R18 PPP1R2 PPP2R3A PPP2R5C PPP3CA PPT1 PRAF2 PRCP PRDX1 PRDX2 PRDX3 PRDX4 PRDX5 PRDX6 PRELID1 PRELP PRF1 PRKAR1A PRKDC PRMT1 PRNP PROCR PROM1 PRPF38B PRRG4 PRRX1 PRSS22 PRSS23 PSAP PSAT1 PSMA1 PSMA2 PSMA3 PSMA4 PSMA5 PSMA7 PSMB1 PSMB10 PSMB2 PSMB3 PSMB5 PSMB6 PSMB7 PSMB9 PSMC3 PSMD12 PSMD2 PSMD4 PSME1 PSME2 PTEN PTGDS PTGER4 PTGES3 PTGIR PTGIS PTK2 PTMA PTMS PTP4A1 PTP4A3 PTPA PTPN7 PTPRB PTPRC PTPRF PTPRS PTS PTTG1 PTTG1IP PUM1 PXDN PXMP2 PYCARD PYHIN1 PYURF QKI QPCT RAB11A RAB11FIP1 RAB13 RAB20 RAB25 RAB2A RAB31 RAB32 RAB34 RAB5A RAB5IF RABAC1 RAC1 RAC2 RACK1 RAD23A RAI14 RALA RAMP1 RAMP2 RAMP3 RAN RANBP1 RAP1A RAP2B RAPGEF5 RARA RARB RARRES1 RARRES2 RASAL3 RASGEF1B RASGRP3 RASIP1 RASSF4 RASSF7 RB1 RBCK1 RBL2 RBM3 RBM39 RBM8A RBMS1 RBMX RBP1 RBP7 RBPJ RBPMS RBX1 RCN3 RDX REEP3 REL RER1 RERE RESF1 RETN REXO2 RFTN1 RGCC RGS1 RGS10 RGS16 RGS2 RGS3 RGS5 RHBDD2 RHEB RHEX RHOA RHOB RHOC RHOG RHOH RIC3 RIN2 RIPK4 RNASE1 RNASE6 RNASEH2C RNASET2 RND3 RNF130 RNF149 RNF19A RNF213 RNH1 ROBO4 ROMO1 RORA RPA3 RPL10 RPL10A RPL11 RPL12 RPL13 RPL13A RPL14 RPL17 RPL18 RPL18A RPL19 RPL21 RPL22 RPL22L1 RPL23 RPL23A RPL24 RPL26 RPL27 RPL27A RPL28 RPL29 RPL3 RPL30 RPL31 RPL32 RPL35 RPL35A RPL36 RPL36A RPL36AL RPL37 RPL37A RPL38 RPL39 RPL4 RPL41 RPL5 RPL6 RPL7 RPL7A RPL8 RPL9 RPLP0 RPLP1 RPLP2 RPN2 RPS10 RPS11 RPS12 RPS13 RPS14 RPS15 RPS15A RPS16 RPS17 RPS19 RPS2 RPS20 RPS21 RPS23 RPS24 RPS25 RPS26 RPS27 RPS27A RPS27L RPS28 RPS29 RPS3 RPS3A RPS4X RPS5 RPS6 RPS7 RPS8 RPS9 RPSA RRAD RRAGA RRAS RRBP1 RSF1 RSL1D1 RSRC1 RSRC2 RSRP1 RSU1 RTL8A RTL8C RTN4 RUNX1 RUNX3 RUVBL2 RWDD1 S100A1 S100A10 S100A11 S100A12 S100A13 S100A14 S100A16 S100A2 S100A4 S100A6 S100A8 S100A9 SAA1 SAMD11 SAMD3 SAMHD1 SAMSN1 SAP18 SAR1A SARAF SAT1 SAT2 SBDS SCARB2 SCGN SCML1 SCOC SCP2 SCPEP1 SDC2 SDC4 SDCBP SDHB SDHC SEC11C SEC14L1 SEC24D SEC31A SEC61B SEC61G SEC62 SELENOH SELENOK SELENOM SELENOP SELENOS SELENOW SERBP1 SERF2 SERINC2 SERPINA1 SERPINA6 SERPINB6 SERPINE1 SERPINE2 SERPINF1 SERPINF2 SERPING1 SERPINH1 SERTAD1 SERTAD3 SET SF1 SF3B1 SF3B6 SFPQ SFRP2 SFRP4 SFTA2 SGCB SGIP1 SGK1 SGMS2 SH3BGRL SH3BGRL3 SH3BP5 SH3GLB1 SH3KBP1 SH3PXD2A SH3YL1 SHMT1 SIRAL2 SIT1 SIVA1 SKIC8 SKIL SKP1 SLA SLC11A1 SLC12A1 SLC16A3 SLC20A1 SLC25A3 SLC25A36 SLC25A37 SLC25A39 SLC25A4 SLC25A5 SLC2A1 SLC2A3 SLC31A2 SLC34A2 SLC38A1 SLC38A2 SLC39A4 SLC3A1 SLC40A1 SLC4A7 SLC51B SLC5A3 SLC7A7 SLCO3A1 SLFN5 SLIRP SLIT2 SLIT3 SLPI SMAD1 SMAD7 SMARCA2 SMC4 SMC5 SMIM22 SMIM24 SMIM26 SMIM3 SMOC2 SMS SMTN SNAI2 SNCG SNRNP70 SNRPB SNRPD1 SNRPD2 SNRPE SNRPF SNRPG SNRPN SNX10 SNX9 SOCS1 SOCS3 SOCS5 SOD2 SOD3 SON SORBS2 SORL1 SOSTDC1 SOX18 SOX4 SOX9 SP100 SPAG9 SPARC SPARCL1 SPATS2L SPCS1 SPCS3 SPHK1 SPI1 SPINT1 SPINT2 SPOCK2 SPON2 SPP1 SPRY1 SPSB1 SPTAN1 SPTBN1 SPTSSA SQSTM1 SREK1IP1 SRGAP3 SRGN SRP14 SRP9 SRPX2 SRRM1 SRRM2 SRSF10 SRSF11 SRSF2 SRSF3 SRSF4 SRSF5 SRSF6 SRSF7 SRSF9 SSBP1 SSR4 SST SSU72 ST13 STAT1 STAT3 STC1 STING1 STIP1 STK17A STK17B STK38L STK4 STMN1 STMP1 STOM STRAP SUB1 SUCLG1 SUGCT SULF1 SULF2 SULT1C2 SUMF2 SUMO2 SURF4 SUSD4 SVIL SVIP SWAP70 SYDE1 SYF2 SYNE1 SYNE2 SYNPO SYNPO2 SYTL2 SZRD1 TACC1 TACSTD2 TAF7 TAF9 TAGAP TAGLN TAGLN2 TALDO1 TAOK3 TAX1BP3 TBC1D10C TBC1D2B TBCA TBX2 TBXAS1 TCEAL4 TCEAL7 TCEAL9 TCF4 TCF7 TCIM TDO2 TENT5A TERF2IP TES TESC TFPI TFPI2 TGFB1 TGFB1I1 TGFBI TGFBR2 TGM2 THBD THBS1 THBS2 THOC7 THRAP3 THY1 TIE1 TIMM13 TIMM8B TIMP1 TIMP2 TIMP3 TINAGL1 TIPARP TJP1 TK1 TLE4 TLE5 TLN1 TM4SF1 TM4SF4 TMA7 TMBIM6 TMCO1 TMED2 TMEM106C TMEM126B TMEM134 TMEM14B TMEM14C TMEM165 TMEM167A TMEM176A TMEM176B TMEM204 TMEM205 TMEM255B TMEM37 TMEM45A TMEM47 TMEM50A TMEM59 TMEM70 TMEM87A TMEM88 TMEM97 TMEM98 TMPO TMSB10 TMSB4X TMX4 TNC TNFAIP2 TNFAIP3 TNFAIP6 TNFAIP8 TNFRSF12A TNFRSF1A TNFSF10 TNFSF13B TNNT2 TNRC6B TNS1 TOB1 TOMM20 TOMM7 TOP2A TOX4 TP53 TP53I11 TPD52L1 TPI1 TPM1 TPM2 TPM3 TPM4 TPP1 TPPP3 TPT1 TPX2 TRA2A TRA2B TRAF3IP3 TRAF4 TRAM1 TRAT1 TREM2 TRIB1 TRIB2 TRIB3 TRIM2 TRIM38 TRMT112 TSC22D1 TSC22D3 TSHZ2 TSPAN1 TSPAN14 TSPAN4 TSPAN8 TSPO TSPYL1 TSPYL2 TSTD1 TUBA1A TUBA1B TUBA1C TUBA4A TUBB TUBB2A TUBB2B TUBB4B TUBB6 TUFM TUT4 TWF2 TXN TXNDC17 TXNIP TYMP TYMS TYROBP UACA UBB UBC UBE2B UBE2C UBE2D3 UBE2E1 UBE2H UBE2J1 UBE2T UBE3A UBXN1 UCP2 UGCG UGT2A3 UGT2B7 UNC5B UPF2 UQCC2 UQCC3 UQCRH UQCRQ UROD USP15 USP16 UTRN VAMP2 VAMP5 VAMP8 VASN VASP VCAM1 VCAN VCL VDAC1 VEGFA VGLL3 VGLL4 VIM VKORC1 VMP1 VNN1 VPS28 VPS29 VSIG4 VTN VWA1 VWF WASF2 WDR1 WDR43 WEE1 WFDC2 WIPF1 WSB1 WTAP WWTR1 XAF1 XBP1 XCL2 XRCC4 XRCC5 XRCC6 XRN2 YBX1 YBX3 YIF1A YME1L1 YPEL2 YPEL5 YTHDC1 YWHAB YWHAE YWHAH YWHAQ ZBED11 ZBTB20 ZC3H12A ZEB1 ZEB2 ZFAND2A ZFAND5 ZFP36 ZFP36L1 ZFP36L2 ZHX1 ZNF207 ZNF217 ZNF274 ZNF331 ZNF428 ZNF683 ZNF83 ZRANB2 ZYX
